Gene lists read by software from the paper's tables and supplementary files (Rummagene). Names were converted to human gene symbols, whatever the organism studied; row order is not kept.

Genes (29): ADCY3 DAGLA CYP3A4 CNR2 ABHD6 GNAI1 FAAH2 NOS2 COMT DUSP6 CYP2C9 TP53 PRKACA TRPV1 DAGLB MAP2K2 GABRA2 NAPEPLD NRG1 FAAH MGLL MAPK3 OPRM1 PIK3CA PTGS2 GPR55 MAPK14 NAAA AKT1
Column: 00128-2020.nxml--Molecule
Caption: disorders and novel cannabinoid-based therapeutic approaches were included and described in annotated table format (**table 1**)  Relevant endocannabinoid signalling pathway candidatesReceptorCNR2GABRA2GPR55OPRM1TRPV1EnzymeABHD6ADCY3AKT1COMTCYP2C9CYP3A4DAGLADAGLBDUSP6FAAHFAAH2MAPK14MAP2K2MAPK3MGLLNAAANAPEPLDNOS2PIK3CAPRKACAPTGS2Other proteinsGNAI1NRG1TP53

Paper: PMC7737429
